Paper: PMC11661510
Source: Rummagene, which extracts columns of genes from supplementary tables. Genes are given as human symbols even where the study used another organism, and not in the table's order.

Column: ci4c00905.nxml-Table_1-kinase_name; ci4c00905_si_002.xlsx-Sheet1-kinase_klifs_name
Genes (8): MAP2K1, BTK, STK24, PIM1, BRAF, JAK2, NTRK1, IRAK4
